Source: Rummagene, which extracts columns of genes from supplementary tables. Genes are given as human symbols even where the study used another organism, and not in the table's order.

Genes (596): STX16, PODXL, JCAD, GEN1, CLDN23, HTT, DAB1, RPL15, EML4, ZWINT, TFDP2, CSE1L, DEPDC1, NKD1, SLC39A13, CACNG8, ZNF765, CASP7, CDC25A, UBE3A, XRCC3, BCL7C, KAT14, MAF, PRMT2, SMLR1, WNT3, FBXO9, HMGB3, SKA3, BTD, EPB41L2, PDF, ATOH1, TTC7A, CCDC82, GPR27, DDX46, ITCH, CEP112, RAB23, NR2C2AP, TRIM55, GMPR2, GINS4, ZNF138, UGT3A1, PPIE, CHEK1, SRSF7, NRXN3, CCDC57, EXOSC2, ERVH48-1, RUMY4, RPL28, ITSN1, CKAP2L, RPL32, HSP90AB1, ZC3H7B, KCNH1, GPD2, GRAP2, SNAP47, NPEPL1, TTF2, VAMP8, ZMPSTE24, MSH6, DDX42, RGMA, CCDC77, AK5, CENPF, TRIQK, MEF2C, SDC1, CFAP263, RPS29, POP5, ZNF544, GVQW3, PRKRA, CYB5D1, FLRT3, OCIAD1, MCPH1, RBM39, SACK1F, ARPP19, DAAM1, ACBD5, L1TD1, HCFC1R1, TIGD6, GIT2, DAB2, CYREN, NSD1, FN1, UTP23, PPP1R1C, CACUL1, NDUFB10, BRD2, ZNF418, GPC2, CMSS1, KIAA1328, AIRIM, BRIP1, PDE1B, QKI, SLCO1A2, STXBP4, NCAPH, TLE4, RAD23A, BRCA1, CDIP1, TRMT112, LRP2, BMP10, USP40, DYDC2, NHLH2, ZNF519, APLNR, DYRK1A, C3orf52, FKTN, MCL1, WASHC4, USP47, SPAG16, NOL8, PNPLA3, RCAN1, RER1, EMID1, AZI2, CYYR1, KNOP1, RBM11, THUMPD1, ORMDL1, RGS4, YOD1, ODF2L, CPS1, HK1, MECOM, TOMM5, EIF6, SHMT1, BICD1, CALD1, ATP8B3, ARPC3, BRI3BP, ANAPC10, PRR11, HECTD2, DNAI4, TRIM66, DCAKD, SRRM2, CENPM, CDC6, ZNF587B, ZNF66, LYPD6, MEST, SRC, NFATC3, RBMXL1, FXN, HAPLN1, G3BP2, GRK4, ZNF286A, PCDHGB7, SHMT2, MFSD2B, SPIN4, PPP2R3B, CCDC88A, IKZF1, PTPN5, SORBS1, NRDE2, NECAP2, CHFR, HNRNPA1, CTSC, CIRBP, TMEM8B, LIX1, ELAPOR2, EIF4B, SMARCAD1, C21orf58, SLC20A1, XKR5, INAVA, MCF2L2, OVOL2, DIDO1, ACOXL, ZNF322, PTBP2, ZNF670, PFN2, TPM3, USP3, RAB7A, RBFOX2, CSNK2A1, RAD17, VWCE, ZNF155, CCDC125, GSTO2, DLG3, UNC5D, GLCE, HMGB1, FOXN3, RUMY2, CNOT6, CAD, MAX, PSMG3, PTPRG, CENPK, NPC2, MRPL11, CASC3, POLR3D, STON2, TMEM220, FAM234B, HMGN2, ZNF85, HIF3A, TRAPPC5, TBL1XR1, ZBTB44, HS3ST1, CCNH, CCBE1, RUBCNL, PRDX1, WNK2, YWHAZ, IVD, LPAR2, CNTLN, CENPO, UBE2I, CYB561D1, CITED2, GYG2, MTARC1, XRCC5, KRAS, PCYT1B, TSLIG1, BCKDHB, LRRC75B, MAD2L1, SLC16A9, SHISA9, TENM4, YAP1, PHACTR4, GTF2I, FILIP1L, CGNL1, ENSA, MIA2, RERE, GRB10, MRPL48, ZNF655, R3HDM1, SREK1IP1, MTF2, EIF4G2, ADK, N4BP2L1, ZMYND11, RFNG, RNF213, RUFY2, ZNF451, NXPH2, DUSP6, SLC19A3, TMT1A, DTNB, NTRK2, ZNF93, RAI14, EPHB2, DLGAP4, LRRC63, SRSF2, CYTH2, ZNF415, SPECC1, MKI67, ZRANB2, PPP6C, RHEBL1, CARHSP1, SETD4, MEA1, STEAP1B, PRDM2, CHID1, SPSB3, ACP1, HOPX, SPATA2, COA1, MSH2, CADM1, CTNND1, ZBTB3, RPS19BP1, POM121C, ELMO1, BMP2K, NCBP3, SAMHD1, FAM13A, PTAR1, CORO2A, GJC1, GART, IQSEC2, GPATCH2, RSPO4, COPZ1, MAGOHB, ZNF44, KCNE5, SBNO1, NOVA1, TMEM18, TMX2, METAP1D, JDP2, PRP4K, CNN2, DIAPH3, EHHADH, DLG2, NFATC4, ELOC, ASF1B, RABGAP1L, FAXC, LSM14A, LDLRAD3, RAB37, TSN, CARD8, ZFYVE9, C12orf76, PRX, JPT1, CDK20, MIF4GD, OLA1, NODAL, TMEM35A, ADGRL2, RNF212, DCC, BRAF, STOML2, NPM3, NT5C3B, GLYAT, EDNRB, HNRNPU, NDUFA3, PSMB5, PIF1, PIK3CD, RUFY1, BTRC, HMGA2, BTN2A1, PNKD, ATG13, CTNNBIP1, EEIG1, UQCC2, CALM2, TTLL7, LIN28B, U2SURP, ZNF106, AFF2, ATF7IP2, DUSP4, CCDC157, GDI1, WAC, PLCXD1, MAP2K4, POU6F2, IGLON5, LBR, AKT1S1, G6PD, PLSCR3, LMNB2, PLEKHA6, OAZ1, TOM1L1, MYL6, EPHX3, HTR1E, PRXL2A, FGFR1, ZNF589, PIN4, RPS14, PPHLN1, PDE10A, TSPAN4, TCOF1, NEU1, PRTG, HNRNPD, MYO10, DSE, UBASH3B, CDCA3, LARP4, BRD7, NRGN, ALG13, THUMPD3, SAP18, NCOA7, PABPN1, SLC6A6, SLC39A2, G3BP1, PSPC1, CDCA5, BCL2L2, CDH13, ZNF341, SMUG1, CMC2, LRRC8A, FERMT1, CBL, ZFAND6, EML3, TCTN1, L3MBTL3, HNRNPK, DEF8, GSTZ1, FOXM1, CSNK2A2, AMDHD2, RPS24, ADAT1, GPI, SDHA, NBPF11, SIAH3, GNB3, PHF20L1, CHST9, LUC7L2, TICRR, NCAPG, ZNF195, SEC22A, KCNIP2, HM13, LRRFIP2, MCFD2, ITGB1, TPCN2, ABL2, KIF1B, HSPH1, SLC8A1, SPINK4, STRADA, HMGA1, SRARP, CD300E, WDR76, CDK19, CTPS2, CYSLTR2, SPATA17, SPATA13, RNF170, XRCC2, ANAPC15, CPAP, UQCC6, CCDC25, ELOVL6, PMM2, CSTF2, SPOCK3, NKAPD1, NME1, POLE3, ZNF182, PDGFRA, TNC, ADSL, TOR1AIP2, ARFIP1, RBM25, UBE2L3, ADAM33, NXT2, TMPRSS11E, CEP162, CHLSN, KIFC1, MAP4, SMARCB1, PEX10, PCM1, CNN3, RIPOR2, PEG10, SMOC2, CCNF, CTSV, FIGNL2, VIL1, ZNF81, HNRNPA3, RTL5, ZIC1, ZNF529, OTUD6B, PANX2, UNC5C, APBA2, GPATCH4, CEMIP2, NETO1, ETS2, PARP16, PHF12, AR, DCAF7, GCNT2, DTYMK, PLEKHA5, LAMTOR4, TRA2B, MRAS, HMGN5, ADAM22, ANGPT2, ASRGL1, HNRNPC, RINL, PDLIM2, LIN28A, ISCU, GPANK1, COMT, S100A13, MAP3K20, TJP1, AGRN, ARL4A, SFPQ, ZNF578, GLOD4, CEP63, TSEN15, STAMBP, HMGN1, CCDC169
Column: supplementary_table_5_bbac419.xlsx-iPSC_cluster1_miRNA_targets-Unnamed_1
Caption: and 4 were overrepresented for muscle cell differentiation and heart contraction, respectively (Figure 3B, **Supplementary Tables 5**)  Click here for additional data file

Genes (863): ATP6V1G2, SEC22A, GPI, PLPP7, CAMK1D, TPD52, SCARB2, NR4A1, HBD, SV2C, PLEKHJ1, ITGA7, FGF13, COXFA4L2, NR3C1, NBPF11, NDUFB4, STAU2, PIWIL2, BCL11A, PFKFB2, INHBA, TMLHE, GBP1, SPATS2L, C1orf115, TRAK1, MCAT, LRRFIP1, TSPEAR, MRTFB, MPC1, LMO7, PPP1R1A, PGPEP1, GPNMB, HMBOX1, SSPN, CREM, THRB, KIDINS220, RNMT, ZZZ3, RTN4RL1, LRRFIP2, UQCRB, COMMD6, SLC28A3, NUP93, SARAF, BZW2, DUSP3, RAB3IP, TMEM9, ADAMTS14, ADCY5, COX5A, ATP11A, BAG5, SPATA2, ACSL1, APOL2, LILRB3, FAM162A, ASPNAT, FOXK1, GJA3, SLC25A12, NDUFA5, UBE2QL1, MRTFA, RDH13, USP2, TNFAIP1, LYPD1, ADAM11, MED31, HOMEZ, N4BP3, NECAP2, PDK2, UACA, ANK2, RNF38, CALM3, MAN2A2, DIS3L2, DGAT2, ZNF704, CDC14B, RSPO3, POPDC1, LNPEP, TRADD, LST1, MDK, INTS11, REEP1, RBM4B, MBNL1, SLC2A4, ZBTB25, XRCC5, DCBLD2, DLGAP4, GIT2, TM4SF1, HIPK3, CAMK2D, NREP, TMC6, SYT13, MYCBP, CDCP1, GNB5, CTPS1, IGSF9B, STARD4, RND3, CTPS2, ARHGEF37, CSPP1, KCNQ5, WNK2, SSH2, MTUS1, STMN2, CAPN6, PLAAT3, B3GALNT1, PDK3, RIMS3, SEC23IP, MUC20, PPTC7, PDLIM3, ZSCAN18, BCL2L13, SCN1B, ZMYND11, GREM2, TLCD2, NMNAT1, SMAD2, ARAP3, MAFK, ERO1A, H2BC21, CA8, TP53INP2, NMNAT3, ST6GAL1, ATP8A2, MPV17, GCDH, PPP2R2B, PPP6C, FUBP1, IL17RD, ACO2, FGFR2, PDCD4, SH3GLB1, TNNI1, ZNF431, TESC, TMEM14C, KCNJ8, OBSL1, PPARGC1B, EDA2R, PRRG3, DTNA, PIK3R2, SHMT1, ATP2A2, CSF1, MYLK, BDNF, BMERB1, KIF2C, ARL6IP4, BRAF, RRAGD, ELMO1, TBKBP1, IRF6, PALS1, CYGB, DIP2A, RNF144A, UBE2V1, SORBS1, EPB41, UQCRH, FHL1, COLQ, ERC2, CDK20, PPP1R9A, PPP1R14C, HPCAL4, CCNH, PMEPA1, HEY2, KCNE2, LIMS1, PIAS2, COL11A1, RDX, ARCN1, SYNE1, ESRRB, HADHB, METTL21A, MTMR3, SLC37A1, VWC2, MB, LSMEM2, ZBTB44, IGFBP5, RTN4, GJB2, TNRC6B, PPFIA4, SGSM2, DNAJC6, MGLL, WHRN, INPP4B, SAP30BP, ZNF703, LARGE1, STAM2, CERS5, RNF141, UTP6, RHOQ, MYL7, SHFL, PPP1R3E, SUV39H2, GBP2, FHIP1A, SAA2, MELTF, TRIM2, PHAX, CCDC90B, MSRB3, ASPH, SPG7, SYT7, B3GNT4, C14orf132, NPEPPS, FASTKD1, APLP1, RHCE, CCNB1, PACSIN1, SLIT2, LGI4, ERBB3, ARHGEF3, TMEM225B, BTD, NPM1, LDHA, ZNF436, ASAH1, HSPA12A, JUNB, WEE1, PROB1, MATR3, PDGFD, FAM241A, INPP5J, ZNF397, CDKN1A, RBPMS, NHLRC1, ELL, FBXO32, AQP1, SCHIP1, GPRC5A, FGF7, CYB561D1, PLA2G2A, NAV1, ARHGAP31, PLCXD3, TMEM151A, PAX6, NEDD9, ACOT11, RICTOR, CASZ1, IER3IP1, ZNF345, KDM5D, PDE4D, ANP32E, MMP1, SYNPO, UBE2K, MKRN1, LANCL3, CAMK2B, NAP1L1, SNX24, CACNA1D, NGFR, TFDP2, ANKRD9, ADCY9, MTSS1, RGS3, RCAN1, EXTL3, PDLIM5, TSLIG2, ABHD15, ABHD6, SUSD4, CRLS1, ZFP36, HOXC8, CYFIP2, AGT, DBP, PDE4DIP, MRAS, GABARAPL1, SLC1A3, ETF1, SLC1A4, PHACTR1, CELF5, FNDC5, NUPR1, DCP2, ALDOC, PRKAR1A, VIPR2, HCN4, GART, MBOAT1, SRRM1, XPO4, TRIM5, KCNN1, MARCHF7, SMYD1, LURAP1, FLAD1, EYA1, A4GALT, RGS11, HS3ST4, GSK3B, DENND3, LMCD1, TMEM263, FAM13C, L3MBTL4, FRMD5, NUDT4B, TIGD6, ARL4A, NFS1, DLG3, JKAMP, EPN3, RAB6B, WNK1, BTBD9, ZNF341, POFUT2, CCNDBP1, EFNA3, CHID1, NPEPL1, RALA, UBE2B, SLC50A1, IL6R, COMMD3, PPARGC1A, RNASE4, POFUT4, NFIA, ADCY1, SSR1, NRP1, A2M, SRL, GRB10, VSTM2L, CAPN2, TMEM144, MGAT4C, PPP1R12B, BCL6, MANF, JAK1, RBM24, CEND1, TLE4, CRY2, DCN, RBM39, CSDE1, SAMD12, ADPRHL1, RAB1A, SPTB, SIAE, ZNF155, LMOD3, PPP1R3A, CPNE3, PPP1R8, AKAP19, FBXO41, LZTS1, IFNAR2, ITGB3, TIAL1, MICAL3, PAPPA, EPHB1, CDIP1, GATD3, TAC4, CPT1A, FGF18, KLF9, SEPTIN10, CISD3, STX3, ACACB, DESI2, ATP1A2, SEMA4D, USP21, SDC1, SEC11C, NIPSNAP2, SRCIN1, LRRC8A, CREB5, MYOF, CYRIB, DHX35, GPR146, PFDN5, SYNM, TARDBP, SOD2, SORCS3, GPAT3, C7, NAGPA, SPEG, NQO2, STXBP6, PAEP, GALNT2, ARID5B, POLR2F, SIAH3, ARFGEF3, AFF1, MLLT3, ZNF286A, PER3, SRPX2, RPL15, TRH, CDC42, DEF8, PPIE, DIXDC1, ACBD5, NDUFA6, RBM7, PYGM, AHCYL2, ABCB9, GPRIN3, SUSD6, TPD52L1, RASGRP2, NEXN, FAM167A, LRRC38, ZNF385D, WAC, SHISAL1, NUB1, TRNP1, DNAJC21, CCN1, ZNF182, ZMAT3, APBB1, USP40, DUSP8, KDM4C, HSPB8, RIMS1, CIRBP, FAM81A, PHTF2, SKIL, YPEL2, PDXK, GPR39, SFXN1, PCTP, KREMEN1, MIMS2, PRICKLE2, FAM153A, KLHL24, IGF1, TFEB, XPR1, CCDC77, DSE, GYG1, CTSB, FAM78A, CFL2, CMC2, CREB3L2, FBXO3, NFATC2, FSD2, TTC9C, AK4, GABRA2, DDX1, TPCN2, PRELID2, SLC5A1, RCAN2, SLCO3A1, KRABD2, COMT, GDI1, CREG2, CADM1, WSCD1, NCAM1, FBXL7, HK1, SRRM2, SMAP1, RCC1, KLC1, MAPRE3, HNRNPA3, AK2, MARCHF9, EPHA3, TOR1AIP2, CLIC4, MYEF2, LMNA, KLF10, TNFAIP8, SNU13, THAP7, NXPH3, COL4A1, INSIG1, SEC14L2, NNMT, MIF4GD, UBE2L3, CBX7, NFIB, ABR, ZNF721, YOD1, STUM, ABAT, AFDN, CLIC5, PALM2AKAP2, EIF1B, NXF1, CORIN, SKP2, KCTD16, OSMR, BSPRY, SKP1, FGF11, VCF2, SHISA5, DEK, PAIP2B, NR4A3, MTMR7, WNT2B, SND1, INAFM2, SRPX, LACC1, CD59, PIK3IP1, NPTXR, TEC, DHRS9, RSRP1, RIMKLA, TNS1, TCP11L2, SCARF1, SORT1, NLGN1, CDK19, GOSR2, PSD3, RORA, MSI2, NTS, CLGN, IFNGR2, MEA1, MASTL, OXNAD1, TCEA3, INKA2, HCFC2, FGF9, COL4A6, AP2M1, CACNA1C, CSNK2A1, CCDC9B, WSB1, ASB2, SERTAD3, FRMD4B, STX11, HOXC9, IMMP1L, COL8A2, RALGPS1, HOXA3, FAM161A, HPS4, GBF1, KIFC3, CACNB2, ATAT1, SMARCB1, STAT3, KANK2, KAZALD1, AEBP2, CCDC3, TBX21, MXI1, XKR6, KCNK3, HTRA2, ADAM23, CSNK2B, TBL1XR1, E2F6, VPS45, COL8A1, ARHGEF9, NDUFV3, CARD8, TRDN, COL16A1, CACUL1, GDF2, COPZ2, ATG4B, SGPP2, C10orf71, CXCL12, MARCHF3, ADAMTSL4, CLDN15, KIAA1328, NEO1, ELF3, TGM2, CTNND2, NDUFA10, MAP4, SSR3, PCGF5, EMC10, CRISPLD2, EGLN3, CARHSP1, ABLIM1, ZMAT4, PPP1R3G, POLK, PLEKHA2, FCMR, CD47, FHL2, KCNIP2, ACTL8, TPM4, PDZD2, ITSN1, DNASE1L2, RBPJ, FAM20A, PRICKLE1, CTSL, OPRL1, HIVEP3, SEMA5B, FAM86B1, GPD1L, HSPB2, SEC14L1, MPHOSPH9, GPR157, SMCO1, PAQR5, ILDR2, TPM1, SLC2A1, HNRNPL, AJUBA, ATP2B2, SYPL2, TMEM40, HDDC3, CLEC2B, PRIMA1, TSLIG1, PER1, UPRT, CD44, LDLRAD4, PPM1G, ZC3H14, SGIP1, PRKAG2, GIGYF2, PPM1K, GPBP1L1, DGKH, WNT9A, TBC1D1, CREBRF, SAMD4A, MECOM, CAV2, PBX1, FBXL22, PALM, MYZAP, SEPTIN6, MBNL2, MBD2, TTN, UNC13D, RAB37, MYO18A, TSHZ2, G3BP2, AFAP1L1, PPFIA1, SLC26A9, GATB, TMCO4, INSIG2, PTAR1, CACNG6, CYRIA, CYBRD1, ADAMTSL1, NIPSNAP3B, FBXO40, FNDC3A, IL1RAP, BHLHE40, RER1, SEC14L5, DRAM1, TGFA, MASP1, EEF1A1, CAST, VPS54, TRIM66, SIK3, ARHGEF12, FABP3, JMJD6, RPS6KA3, TCAIM, LGALS8, TOM1L2, FBXL17, PRRG1, PLEKHA5, CLN5, TIMP3, ATG16L1, ZFAND5, SLC44A1, CMTR2, ACAD9, ANKRD34A, ALG9, SLC8A1, EPS8, SCAPER, GLOD4, ORAI2, IQSEC2, KCNQ2, HIF3A, EIF4H, CCDC69, SLC24A3, ABCG1, MTHFR, CCDC186, SLC16A7, NISCH, GRID1, KDM4B, PPP1R1B, GCNT2, ELF4, SIRPA, MRPS21, PLCL2, ZNF793, ZNF81, CYTH2, RAP1GAP2, CELF2, B3GNT7, CA5B, WIPF1, MAP6, ATPAF1, FAM222A, WDR20, B3GALT2, GRIA3
Column: supplementary_table_5_bbac419.xlsx-iPSC_cluster3_miRNA_targets-Target
Caption: and 4 were overrepresented for muscle cell differentiation and heart contraction, respectively (Figure 3B, **Supplementary Tables 5**)  Click here for additional data file

Genes (1205): RAP1GAP2, CXCL12, BNIP3, FAM162A, MPPED2, CEP112, ADCY9, EFNA3, EIF4H, PMEPA1, CNNM1, ETF1, NTS, JAK1, P4HB, MUC20, UBE2A, PLD6, SGIP1, ENTREP1, MDK, RNF208, VCAM1, LIF, MAPRE3, BZW2, CCDC9B, DUSP26, ALDOC, RAB37, ABCA8, ZNF81, SLC38A3, PM20D2, WSCD1, TFEB, ICAM1, KREMEN1, MARK3, AK4, TIMP3, CNTN5, STC1, MSRB3, ATP8A2, GDF2, GNB5, CTCF, NDRG4, ATP1B3, TMEM176B, COX4I2, NFATC2, RASD2, NOAZFP, ILDR2, DOCK9, PACSIN1, TET2, TPM4, CNGA1, EXTL3, C19orf81, ARFGEF3, PDPN, POU4F1, LRRC39, LDB3, NDUFAF5, LYNX1, EYA1, TEC, PDK2, RPS19, FHOD3, NEDD9, IDH3A, DPYSL4, LINGO1, NCKIPSD, DGKH, KANK2, TCAP, MTSS1, CD59, NIPSNAP2, SEPTIN10, PITPNM2, INKA2, CREB5, ADAM23, DPH1, UBE2V1, MAN2A2, PRR15, FRMD4B, FABP3, PPP1R12B, DMAC2L, ATG4B, TRIB1, EIF3B, TSLIG1, ESRRG, PLXNB1, AK2, NCOA3, BUD23, PPARGC1B, CMC2, PPP1R8, GBF1, NFIA, ADCY1, ZFP36, RPS27L, SEC14L1, EARS2, FRMD3, SEC14L5, HSPB1, CASZ1, PLCXD3, SLCO3A1, IRX4, NFKBIZ, LMO7, SLC8A1, WBP2, CYTH2, RRAS, BRCC3, NR0B2, SLC24A3, DPY19L1, RAB2A, TMEM263, CARD8, SCAPER, GALNT2, TDP2, ENPP4, TNIP1, CYB5R1, PLEKHH3, PENK, IAPP, BRAF, CACNA1D, SPEG, FGF18, LYPD1, GPR39, KCNE2, PHACTR1, DHRS9, MLLT3, DMKN, DAAM1, RBM47, TRIM9, PXN, ITPKB, ATPAF2, DENND3, DAAM2, PPFIA4, GIGYF2, AHCYL2, SGPP2, HK1, LPCAT4, PALS1, TP53INP2, DDIT4, CEP85L, DUSP3, SNAP47, BROX, GLOD4, INSIG1, LRRC8A, ELMO1, PDHX, EGLN3, COXFA4L2, MECOM, PTAR1, IGSF9B, ABLIM1, CYRIA, MYOZ2, PPP1R13B, ARL6IP4, MAGI1, ABHD15, SUV39H2, BIRC7, ADAM11, RAB26, NR4A1, SPATA18, COMTD1, SORBS2, SGCB, CLIC4, TRAK1, PQBP1, L3MBTL4, KRABD2, MBNL2, PPP1R1A, CHD8, NARF, HBEGF, PLEKHA2, SLC25A12, TMLHE, ATPAF1, TPCN2, ZNF436, RIC8B, LGI4, SHISA5, EPB41L4B, RASGRP3, SMAP1, NOL3, CSNK2A1, ZNF195, MAP3K19, VPS13A, CDK19, SLC1A3, WNK1, NECAP2, CREG2, RAI14, DORIP1, YOD1, CAP2, HSPA12A, MRPL27, IGF2, ALG9, PRELID2, GATD3, MRPS12, PLPPR2, HNRNPA3, MXI1, MYBPC3, PLP2, LCN12, TNNC1, THRB, KLHL31, PCGF5, CLIC5, RNASE4, TNFAIP1, FXYD1, C7, GNB4, MASP1, PRICKLE2, SULF1, TRPM4, FASTKD1, COG3, TPD52, TRDN, MLIP, IRF9, CIRBP, AKAP19, PPP1R9A, CBX7, THOC2, MAPK7, LEMD1, ASPNAT, RERG, ZNF44, CASP7, HMBOX1, PARM1, FAM20A, UBE3A, ASAH1, PIAS2, LDHA, PPM1G, DGAT2, MYCBP, RAB6B, SUSD4, TBL1XR1, CDHR3, SLC35E2B, FUT3, WSB1, TBC1D9B, PRIMA1, BAIAP2, GRID1, IL1R1, KCNQ2, DGKZ, TLE4, MSTO1, FARP1, ELL, METTL21A, CALM3, USP40, VPS54, OSBPL2, RHOT1, ICA1, GCDH, SMAD2, VPS13D, NAV1, ST7L, POPDC1, GRK6, OLR1, NME2, TNS1, SRCIN1, SKP1, RHOC, ZBTB3, BDNF, CACNA1C, NXPH3, ADORA2A, MYO1E, RAB11FIP5, GHDC, GOLIM4, UACA, NIPSNAP3B, MARCHF9, ABCG1, KDM4C, TNRC6B, CISD1, NMD3, TIGD6, PRDM16, FSD2, LMO3, FAM153A, DHRS3, NPEPPS, PPP1R12A, SLC5A1, RORA, POLR2F, PDCD6IP, TRADD, TMEM9, SLC25A36, BTBD9, RETREG1, OXNAD1, FBXO3, CORIN, NEO1, ZNF550, IL6R, ACSL1, IQSEC2, PIWIL2, SLC11A2, VWC2, KCNQ1, DIP2A, PHF7, BMP7, CD47, CFL2, TMEM121B, NMNAT3, BHLHE41, TOX, DSE, ST6GAL1, GREM2, BTD, CREBRF, TNNI2, SNX24, GSTM3, ST3GAL3, SPTB, DCBLD2, LARGE1, CHN2, HNRNPC, LILRB3, HSPA4L, RBMX, STMN3, CTSB, SORCS3, MGAT4C, TCEA2, CCN4, FBXL22, KCTD16, PDE4D, BBC3, NDUFA10, PTX3, PSD3, ASPN, ATXN1, EPHA3, HCN4, ANKRD9, G3BP2, SMYD1, SLC25A4, SOX9, LIN7A, MTUS2, AMIGO1, CAMLG, CERS5, LUM, SLC39A13, SEC23IP, GRIA3, TOM1L2, FAM167A, ZMYND11, MYZAP, NNMT, SIAE, SAMD4A, BAG5, INAVA, MYOM1, KLF9, ARCN1, TRIB3, MASTL, ARHGAP4, ACOT11, BCL6, FBXL7, DUSP8, SERPINE1, UBE2B, SEPTIN6, SVEP1, WAC, MSI2, NEURL1, POLK, MBD2, RBBP6, TPM1, SRL, KLC1, DBP, MRTFA, MFAP5, NSG1, KLHL40, BCL11A, CCDC3, RALGPS1, ARHGEF7, SETD3, PPP1R7, NMNAT1, KCNJ11, AHNAK, ASPH, LSM14A, ATP1A2, JKAMP, NR3C1, TSPAN7, PAEP, ADORA1, TMEM65, CCL21, TMEM50A, ABHD18, UTP6, BCL2L2, ZZZ3, MAPK4, PXYLP1, DRAM1, ANG, HIF3A, PPP1R3E, DLG3, CRELD1, GYG2, FAM86B1, PLN, CAMK2B, HOXA3, LURAP1, CSDC2, AVPI1, RHOQ, ADCY6, INPP4B, SIK3, ZSCAN18, DCN, TARDBP, PCTP, MAP4, KIDINS220, ZNF302, MARCHF3, SOBP, GGA1, ZNF182, RGS4, BET1L, ZNF25, MYL3, FGF13, XPO4, ZFP28, MYBBP1A, OTUB1, RBPMS, ATP5IF1, EPAS1, MARCHF7, GABARAPL1, GAPDH, DEF8, MICOS13, TRMT112, CAST, NDUFA5, SDC1, KLHL24, NEU1, SHOC2, CDC14B, TFDP2, UPP1, CPNE5, ABAT, MELTF, HPS4, HDAC9, STING1, SYNPO, PMM2, NDUFS7, GLS, TPI1, PPP6R3, MEA1, B2M, CDKN2D, GABRA2, CDKN1A, GCOM1, HOPX, LYPD6B, NHSL1, HIC1, H2BC21, CTNNB1, PRKAG2, LMO1, GPNMB, SLC11A1, BHLHE40, STX3, FUBP1, RBPJ, HIPK3, TCHP, TLCD4, IL1RAP, TRIM66, FAM53B, SUPT16H, CCDC90B, C14orf132, ARID5A, PDGFC, MCAT, STAC2, SH3GLB1, STXBP1, NPEPL1, SVIL, CELF5, TPP1, TRIM2, ADPRHL1, FCMR, SERPIND1, ITGB3, FHIP1A, DNAJC25, ANXA8L1, AGT, LEFTY2, DIXDC1, EPB41, ATP11A, CPNE3, INPP5J, IFNAR2, GBP2, PPP1R3C, RAD23A, COPS6, HACD1, PRRG3, ZNF385D, ADAMTS1, CCDC186, ZFYVE27, TMX2, UQCRB, RHOBTB2, RTN4, GYG1, CYRIB, CSKMT, CRYAB, MYPN, RALA, PRKAA2, CDCP1, SP100, TOR1AIP2, REEP1, TTC39A, TCEA3, SVIP, TRNP1, LMCD1, ANK2, TMEM47, LRRFIP1, SIRPA, KCNK3, PPIE, HDGFL2, PCDHGC4, HOXC5, SPOCK1, ACAT1, TPM2, UPRT, UNC13D, CSF1, ASB2, NXF1, CITED4, POSTN, ZNF586, EDA2R, CRY2, ZMAT4, RND3, STUM, HSPA6, CCDC69, VCAN, MYEF2, LNPEP, PPP2R3B, FBXO40, HOXC9, GCAT, PHYHIP, HID1, NINJ2, SGSM2, PRR36, FBXL17, FHL2, ATP2B2, RDH13, FAM110C, SMPD1, RIMBP2, AFAP1L1, SEMA4D, HSPB7, MTUS1, SAMTOR, FTCD, SPATA2, EMC10, MTMR7, SHFL, PPP1R1B, PPL, TSHZ2, FEM1C, LPL, TMEM176A, RGS3, BLOC1S6, ADK, SSR3, PCDHAC2, SPX, MAFK, RNF207, ARL4A, TMEM225B, CYB561D1, ADAMTSL5, PPP2R5B, MAP6, MPHOSPH9, HPCAL4, FGF11, STAT3, TMX3, TBC1D1, BAHCC1, MANBA, ZFYVE28, G0S2, S100A8, TSTD1, PIK3CD, RGS9BP, PDK3, MITF, TLCD2, AIDA, BAG1, RPL15, CSRP3, ITSN1, SLC6A6, CARNMT1, RAB5A, NR4A3, ESRRB, PBX1, HS3ST4, DDX47, CSNK1D, MAP3K20, SLC28A3, SCT, TMEM106C, MPV17, SMARCB1, CREM, CELF2, FAM161A, SYT13, UPK3B, UQCRC2, C12orf75, ZFAND5, DCP2, DHX35, IL11RA, NEK7, PHAX, RBM39, TMC6, GCNT2, OPTN, DNAJB1, ENOX1, SERTAD3, ERO1A, BCL3, NISCH, FRMD5, FNDC3A, TGFA, SNU13, CYFIP2, TPD52L1, RBP1, NHLRC1, LRRC75B, PKM, ABCB9, NBPF11, TCP11L2, ALDH3A2, B4GALNT3, LGALS8, RCC1, PLAAT3, MAP2K2, RNMT, CACUL1, KCNN1, KDM5D, NPTXR, GOSR2, MTMR3, RAP1GDS1, CDKN2A, RAB20, CCL26, NFIB, PLCXD1, PAQR5, WNK2, TAC4, C11orf96, CD44, IGF1, TRIM37, TRPC3, TNNI1, SIKE1, CACNG6, ARHGAP31, ADCY5, C10orf71, ZC3H14, CHID1, PWWP3B, PPP2R2B, AP2M1, WNT9A, WDR20, PPARGC1A, SEC14L2, CD55, PALM2AKAP2, SPHKAP, CCDC32, STRA6, MACROH2A1, AQP1, NLGN1, BAX, PDLIM5, IL17RE, SLIT2, STAU2, MRTFB, AASDHPPT, MICAL3, TGM2, NAAA, NDUFV3, AFF1, PGA5, KLRD1, FOXF1, RPS6KA3, GRB10, LACC1, FBXO32, PRICKLE1, IDH3B, GPBP1L1, AFDN, PDLIM1, KIAA1328, UBE2L3, WNT11, ZNF155, ITPRID2, SCARB2, PFKFB2, GSK3B, RNF38, LIMS1, PAPSS2, KCNMB4, LYPD3, TMEM40, TMEM38A, TCAIM, SRRM1, ZNF286A, MED31, MYL7, IFNGR2, CCDC85A, PER3, NEXN, CDC42, DMPK, TSPEAR, ARHGAP26, RCAN1, LMOD3, MORN4, PRRG1, GBA2, KCNQ5, PRELID1, USP2, COL8A2, KLK6, ATP1A3, SLC50A1, ODF2, GPD1L, ACSS2, LRRC14B, ZNF397, A4GALT, RAMP1, CDIP1, ZBTB44, MGP, CCR10, HDDC3, DST, CEP95, STX11, ADGRE5, NRP1, INHBA, IER3IP1, CIART, E2F6, ATAT1, EGF, FUZ, FABP2, COX14, HLA-C, CAPN2, COX5A, NDUFA6, PDXK, RNF144A, CREB3L2, STXBP6, HOMEZ, IGFBP5, ABR, ITPR1, NAP1L1, STC2, BCO2, B3GNT4, INF2, SSR1, DNAJC21, RCAN2, ARHGEF10L, EPHB1, KLF10, SNX13, THAP12, EPS8L1, TMEM191B, RTN3, EPS15, MTHFR, NGFR, PACS2, ARG2, SYNGR3, CADPS2, JMJD6, SUN1, IRF6, CA5B, XPR1, CARHSP1, VSIR, FNDC5, FAM241A, PCNP, ETFDH, LSMEM2, EEF1E1, HADH, NUPR1, COMMD6, SNAI3, UBA5, BCL2L13, TTC3, SSPN, ARHGEF3, ZNF341, FGF9, CTPS2, PGPEP1, RAB3A, TOR4A, ACKR2, PAM, SQSTM1, ANKRD18A, CAPZB, ZMAT3, HCST, SYT7, NCAM1, TSN, CSDE1, MB, RNF212, SCN1B, CA7, KANSL2, PPTC7, COL7A1, PHTF2, SORBS1, INAFM2, NFS1, CAV2, RBM24, STARD4, ZNF394, CNKSR2, SCX, KRT8, SLC26A9, DESI2, SKIL, OSMR, SLC20A2, NIBAN1, CAVIN1, EPB41L4A, AEBP2, RASSF4, CAMK1D, SMCO1, IGFBP3, FGFR2, SAP30BP, RPS24, EIF1B, ARHGEF9, YPEL2, GIT2, ZNF431, PACRG, ERC2, TNFAIP8, PAPPA, SPG7, AKTIP, INSIG2, RHOBTB3, SOD2, VIPR2, FAM131C, CTNND2, DEK, ANP32E, RASD1, PAX6, FGF7, LDLRAD4, DDX5, LRP11, MYADML2, CADM1, PLEKHJ1, SLC2A12, VRK2, LBR, OXSR1, DIS3L2, PPM1K, ATP13A3, ARID5B, PIK3IP1, WNT2B, SRPX2, KCNIP2, GPC1, RIMS3, IL18, STAM2, ATP2A2, ATG5, GPRIN3, ARMC10, PRMT5, SV2C, ADM, ACTL8, SIAH3, HIVEP3, RIMS1, ACBD5, MRPL52, SGCA, MGLL, STX4, KCNJ8, OPRL1, NUP93, LRCH1, DEGS2, RNF141, NFIC, RNF167, SRP72, GAB1, SLC16A7, ZNF793, CAMK2D, NUDT18, SEC61A2, H2BC4, TCEAL4, COL4A6, PAIP2B, POFUT2, FHL1, CCDC77, ELF4, ARHGEF12, CDK20, CACNB2, PLEKHA5, ZNF704, LZTS1, MBNL1, PPIH, NKX2-5, PRKAR1A, SAMD12, AZI2, BMERB1, GPI, NREP, LAMA4, HCFC2, DNAJC6, ENO1, HADHB, ADAMTSL1, C11orf24, GRAMD2B, PARP16, PDGFD, SFXN1, RBM7, SYPL2, RIOK3, CADPS, ADM2, IL17RD, CAPN6, MYLK, PPP1CC, MYO18A, ZBTB25, BFAR, MTERF3, AJUBA, ARHGEF37, RDX, SSH2, HEY2, RRAGD, FAM222A, MANF, RIMKLA, GATA4, NPPA, ACTN2, STRIP2, PDE4DIP, SHISAL1, SUSD6, VCF2, HECTD4, DTNA, UPK1A, KDELR3, GPRC5A, SORT1, APLP1, DDX24, COLQ, TMEM144, PPP1R14C, UBE2K, RAB3IP, GPR157, C1orf115, TMEM59, DRC4
Column: supplementary_table_5_bbac419.xlsx-iPSC_cluster4_miRNA_targets-Target
Caption: and 4 were overrepresented for muscle cell differentiation and heart contraction, respectively (Figure 3B, **Supplementary Tables 5**)  Click here for additional data file

Paper: PMC9677482 (part 2 of 2)
